Paper: PMC9300744
Source: Rummagene, which extracts columns of genes from supplementary tables. Genes are given as human symbols even where the study used another organism, and not in the table's order.

Column: 41598_2022_16685_MOESM2_ESM.xlsx-Sheet1-Gene_name
Caption: in AML patient samples with overt leukemia at registration time (FDR < 0.01, Table **S1**)  Supplementary Table S1
Genes (2258): CACNA1S, AFF1, PIGL, BPHL, WWC1, LRRC36, THRA, PXDN, MAP3K13, ARRDC5, SENP2, MTHFS, TIMD4, REG1B, HTR1D, IRGC, SMURF2, PRKCH, EFCAB6, CCDC88C, AAK1, ACTA1, SLC35F1, ASB6, ISY1-RAB43, FAM178B, KCNS1, SPMIP10, RPL19, RREB1, CASQ1, CASP14, TRAPPC13, CTF1, MCRIP2, RHEX, PCSK6, FAM32A, CACYBP, GRK2, ERBB4, COL4A4, EMP1, OBSL1, SYDE2, LAIR2, ADGRF1, TIMM23, NAALADL2, MATN3, KDM5B, LYZL2, MYBPH, CNOT11, OR1I1, S100B, ZNF142, ACTL7B, PPL, IL12RB2, ITGA8, COMT, SOST, FPGS, CCDC180, ZNF438, HLA-DRA, BTNL9, RIMS1, ABCC3, BCR, INPP5D, CRYM, ZNF441, ATCAY, NDUFA5, PNRC2, NECAP2, FBXO15, PIK3CD, GPRIN3, MRPS10, DMAC1, STARD7, VRK3, IRAK1BP1, SHOX2, CISD3, AP1B1, LRRFIP1, GIGYF1, USP40, DAB1, ADPRH, IRF2BPL, SLC30A10, TUBE1, IL15RA, FAM216A, TTI2, PDGFA, AMBP, RCSD1, FBXL19, EHHADH, TRIM71, ADRA1B, TMEM215, KCTD8, MAPT, SLC35H1, PRDM8, NOTO, CFAP298-TCP10L, PTPRB, ZP2, GREM1, CCDC138, ISCU, ZNF609, WT1, CHMP5, CIBAR1, LRAT, CRYBG3, CTNND2, ARID4B, PARD3, ADGRL1, CFDP1, IQGAP1, CRX, PARD6B, PYY, UBXN2B, CD80, IGF2BP3, PCBD1, TTC23, TMC6, DSTYK, KARS1, TRNT1, ZBTB7A, ACADSB, PKDCC, OTUD1, SNRPA, HIGD1C, CCDC14, TNFRSF10C, TARS2, CLDN16, CDX1, MRPL3, PARD3B, NEK11, HNRNPU, SORBS3, PDCD4, ST6GAL2, LURAP1L, CPN2, MANSC4, S100A8, CES4A, CDCA4, BARHL1, UBE2E1, SULT2A1, RAD23A, GRHL3, ARL4A, KLK1, PANK1, EXPH5, ADAT2, LGR4, POTEB2, DAZAP2, LDB3, CIRSR, RFC4, OSM, LRRC49, ANGPTL5, EGFR, UBE2N, MROH8, CALHM2, COMMD8, CBX2, C5orf47, PHGDH, CCT8L2, OPRD1, PDCD5, CIMIP2C, SHE, SPSB1, MUC16, ZDHHC12, GATA2, ETS2, ZNF282, PAPSS2, HYKK, MOG, ADCY8, GNB2, ELL, C22orf42, DUSP26, RIOX2, STIM2, USB1, ZNF334, SLC14A1, BPIFC, TMCO4, GRHL1, STK32B, ZNF723, ZDHHC1, OR2T33, UBALD2, GJA1, SWAP70, SBSPON, CILP, DAG1, CCL3, POGLUT3, PPP1CB, XBP1, TMPRSS6, ESRRB, RPP25, OOSP4B, MASP1, MAPDA, TGFBR1, GUCD1, ARRDC2, RBBP4, GALNT3, PRSS50, VCP, POU2F2, LCTL, BRPF1, BABAM2, LIMK2, ELOVL3, DKK2, LRRC1, TRIM3, MSR1, RPL27A, ZNF845, STAB2, CCDC6, SLCO2A1, TNFRSF8, GALNT7, MANEAL, FNDC3B, CORO1B, AIRIM, SCTR, ADAMTSL3, ZNF337, GREB1, DDHD1, LPO, METTL23, DHX15, HMGCS2, TNFSF9, ATP13A5, CSGALNACT1, TMEM101, CNTNAP2, PTCH1, TRPV3, MYOF, AGTR1, ATP2B2, MUC19, TNRC18, ZNF573, RAB3C, CCDC102A, KLB, PIK3C2B, H3C6, LPAR3, RAPSN, MPC1, DISP1, TRAF3IP3, LILRB4, RP1L1, HPX, CD200R1L, BANF2, AASS, MEPCE, PLXNA4, RPS24, IMPA1, SIGLEC10, ZNF66, TMTC2, SLC7A4, GAS2L1, LSP1, RRH, PRPSAP2, LUM, TBC1D22B, DHRS2, CLIP1, PLXND1, TMPRSS11F, POMGNT2, RAB30, PEX11G, RLBP1, NDUFB10, LILRA2, PNPLA5, DNAJB12, NEXN, H2BC21, CASP10, CBFA2T2, HIPK3, UHRF1, SCG2, CRYL1, STXBP5L, MRPL27, THEMIS2, SERBP1, SYN2, CNTFR, NCDN, KRT73, HOXA1, IL20RA, INCENP, GNB1, PTPRN2, ANKRD30A, PCBD2, NRG4, BCL9L, IRAG2, NFASC, TMEM9, EIF3D, CYTL1, FAM169A, SPEF2, NUTM2F, EHBP1L1, FFAR4, POLR3G, ZIK1, ALB, CFAP410, SMIM1, CENPV, GHSR, HECW2, SMPDL3B, NKIRAS2, CELF5, ZGLP1, PSD2, MPP3, C9, PLEKHA2, SMIM33, TRIM8, ZBED4, ATG101, ATN1, SFMBT1, CXADR, SLC1A1, TLN2, SKIC3, ODAD2, CBX5, ZNF415, ALKAL1, ADPGK, IL20RB, CUL4A, SALL2, ZNF610, WNT10B, MLF1, KCNMA1, PROX2, ZNF600, MEF2D, CROT, IER3, DIDO1, SORCS1, TOM1L1, TAOK1, MYOM3, AKR1D1, NBPF9, AOPEP, POLR1C, KRT33A, CYS1, DPM3, AKR1B10, PAM16, MAP4K2, COBL, AK5, GSTA2, TMEM63B, GPR61, ZFTA, NCEH1, NKX6-1, PCDH18, CAPN11, PSMA1, SHISA3, PRMT8, CNNM3, PLB1, L3MBTL2, CUTA, QSOX2, TENM2, VIL1, SLC35G1, CNIH4, EVA1A, SIRPG, JOSD1, TEX14, NOP58, PCBP2, HRC, ANKRD34B, PDE5A, ZNF793, RIPOR1, STPG1, MAT1A, ADAMTS18, LATS2, ILF3, HAS1, BCL2, PRIMA1, ZNF681, ZDBF2, SLC3A2, EEF2, TRPV1, CACNG8, NELL2, CMTM4, ARHGAP23, RFPL3, INTS4, PMP22, HPN, TMED10, SNRPG, COQ9, FGFR4, MED25, GFRA3, DMAC2, HAVCR2, CAP2, TMC8, BNIP3, ZC3H6, MAFB, NAGK, SP140, HLF, RNF175, GPR15LG, FBXO45, MT1E, FAM78A, TNF, PPIAP60, SLC13A3, PRKCE, DNAJC22, HABP4, VENTX, LRRC15, C2orf78, ATP8B2, SDC3, ZNF665, ARID1B, ACTL6A, MAGOHB, MBNL1, FSAF1, IL2RA, MKX, BSX, CSNK1D, PLPP3, EHD2, SMIM43, SYNGR2, KDM8, CACNG4, METRNL, NOVA2, CTU2, ADAM18, SBK1, CHPF, ADCY4, NRXN3, ATP6V1G1, FITM2, SYNM, CIMIP4, OR5B21, ARHGAP17, EPHX2, RNASE6, CCN6, ENO4, ZNF560, RUMY1, TBC1D10A, AZU1, LBHD1, BAALC, LONP1, TNRC6C, PDGFRA, ZNF93, LYZL1, WASF2, SYNGAP1, PER3, GRIA4, PITRM1, EVL, TRARG1, H2BC1, NETO2, CPN1, GPIHBP1, SH3GL3, NIM1K, CTNNBIP1, MYO15A, STX18, ARHGAP25, ZNF577, ZNF728, CENATAC, KCNJ6, DCBLD2, SERTM1, UNC5CL, SLC32A1, FURIN, AP5B1, AMD1, ZNF485, NAAA, CTBS, FAM221A, SACK1C, RBMS3, IFT43, PREPL, NFIX, STON1, FGF4, PRKAB2, BEND7, ADD1, PALD1, YWHAG, PZP, IRS1, LAIR1, CARD8, EIF3M, PARM1, IFT88, FAM229B, PAFAH1B2, IFT22, GRK7, ANKS4B, RXRB, NUGGC, PIGP, TLCD4, SLC38A1, FAM124A, TNFRSF10D, OR2T12, SACK1B, SRSF10, ZSWIM4, DNAJC16, KCNC4, SAMD4A, TRPM1, DHH, KCNK7, C2CD2, FYB2, ALDH8A1, KIF12, IGFN1, C3orf85, MAP7D1, TNFRSF10B, SETSIP, ABCA8, GLO1, DPAGT1, SCARB2, SLC25A28, PDCL2, OR2T6, TTC7A, ZNF124, GSTA5, ARL6IP5, PGAP4, CTSE, NAV2, BCLAF1, EDIL3, FBXL7, S100A4, KIR2DL4, ZNF718, CFAP43, RPL38, TERF1, UROC1, ZAR1L, AP3S2, NUS1, NXPH1, SLC35E2B, RPS15A, ISOC2, SLC35C1, GPATCH11, CHI3L2, MAST4, SLC35D1, LY6H, CNNM2, TMPRSS4, ARFGEF3, HTRA3, WFDC5, MUC1, PTPDC1, KCTD11, RFPL4AL1, DSG2, FGF1, GLYATL3, OBP2B, PRSS3, MSANTD3-TMEFF1, ZNF692, PRR29, XPO4, TM4SF5, UHMK1, KIF7, KLF12, SH2D6, DPPA2, RNF39, TOMM20, DSP, KCNH2, R3HCC1, STX1A, GRB14, AKAP6, MPV17, SH3RF2, ATP6V1C2, FAM124B, GJC1, ZNF528, HIF1A, CHURC1-FNTB, EDNRB, RAB22A, BRD4, CDCA7, RPAP2, MAPKAPK3, YJU2, MOGAT2, PECR, SNRNP40, HNRNPH3, PARG, TMEM106A, ACVR2A, CD200, CLRN2, SSBP3, ALDH3A1, GYPC, PPP1R14D, GUCA1B, ENPP5, LMOD1, ACAA2, PRRC2B, CCNA1, EIF4A2, FTSJ3, QTGAL, CRIP1, SAP18, GATM, RPL37, NCALD, CYB561, UNC13B, ALPI, CD70, FAM186A, UNC79, ZNF677, SPRYD7, CAVIN2, NTPCR, FBXO41, GABRG3, GADD45G, SEMA5A, GLIPR1L2, ZMIZ1, LDAH, STAP1, USP39, PSMD11, CILK1, ZBTB46, MSI1, ENPP6, CD53, NLRP14, CBFB, TMEM51, DCT, CIDEC, NEUROD2, CIMAP1B, PRCC, EXTL3, PPT1, CCDC126, LRP1B, DYNC2LI1, IMMT, FAM149B1, GOLGA2, IPO7, MLLT6, PRMT7, LY75-CD302, ZP1, CD37, VPS36, HIPK1, CTTNBP2, SLC25A37, LRRK2, MPZ, C17orf58, TMUB1, MMP16, BIK, LIPN, NLRP4, OR4D10, EIF4B, GRAMD4, SLC39A10, UQCC5, SPINK1, GTF2H5, SLC75A1, GASK1A, MARCHF11, ZNF738, RHOH, POLR2B, GRTP1, GRIK4, SERPINB6, GRIN3A, UBE2QL1, OXLD1, TXNRD1, SPHK1, FGF3, MYL11, MED22, NECTIN4, RFX1, CCT4, RAPGEF1, RGR, CACNG1, GASK1B, GSC, VKORC1L1, ABCG8, CEMIP, PHOX2A, LBH, SYNDIG1, RPAP1, CNNM1, PDE4B, IRF2BP2, OR51D1, PRDM12, SPMIP4, ARHGEF11, HNRNPM, LACTB2, ATP10D, MSGN1, ASB4, GAREM1, TMEM212, ZNRF3, LANCL2, ELF1, LYPLA2, PDE1C, ADAT1, UCHL1, BCAT1, GLCE, ELOB, CDC42, SEL1L, LEFTY1, DHCR7, CILP2, RHOG, MPZL1, FIGN, EIF3A, YBX1, CEP126, KCNQ3, SPATA9, KRT5, SPACA6, RFX8, ARID1A, CALCOCO2, DPH3, FAM114A1, HOOK1, COL15A1, KLLN, TMEM14C, IL10RB, ERO1B, ASPHD2, ERICH5, DRAM2, LYPD5, TCP10L, CCDC30, SAMSN1, DDX59, OR6S1, ZNF439, FLRT2, FTH1, PGLYRP3, CHST2, MYLIP, PITPNC1, SNAP91, POLR2A, OR56A3, KIAA0319, TMEM134, SOD3, CNRIP1, EEFSEC, GML, ARHGAP32, KCND3, ABHD3, TAFA5, HPGDS, PLAT, MYLK, SLC25A1, H1-8, MRPL33, CCDC158, RAB11FIP1, SLC68A1, PTGES3, ETFA, PRDM7, DHX40, ITM2C, REG4, EWSR1, PIK3IP1, LY96, OR52J3, CYP1A1, LMBR1L, CETN1, ERCC6L2, SUV39H2, PABPC4L, RNF20, KLRG1, NEURL3, RBM24, IFNLR1, HDGF, TMEM200C, SLC6A11, ENTR1, SCGB3A1, RHOQ, RALGPS2, BTG1, CDHR1, SLC45A3, PHGR1, OSBPL2, MPP4, ITPRIPL1, FXN, SHISA5, PLEKHA4, KRT17, RUNX2, LYPD8, ZNF420, SET, OR2T4, GAB2, UBAP1, PPARD, BCL6, SRRM2, MYH7, DSEL, CDH8, CCT8, OR5A1, PATJ, FGFR1, TMEM273, TRAT1, BEST4, PUS3, SLC25A27, GABRG2, NOP56, TMEM198, LEPROTL1, SLCO4A1, UMODL1, TNFRSF13B, ASAP3, MAP3K7CL, GOLT1A, KCNA7, TUSC3, TMEM235, ITGA4, DNAI3, FAM180B, PLEKHB1, ECSCR, PIPOX, BTC, KANSL1, ZNF385D, PAQR6, TPI1, LPIN3, ADRB3, TMEM45A, TRIB2, RASSF9, TGFBR3L, LRRC74A, MOB3B, STMN3, GPR107, HRK, PLA2G12B, EYS, TMEM151B, HMX2, ZNF90, ZC3H12D, PLEKHA7, TMEM202, ARHGEF25, HDHD5, ZBED8, MAST2, IL40, CGREF1, RYK, HOATZ, LIPC, SIPA1L2, RPL28, GAS7, ZNF236, TMX1, PRR7, DUSP16, GCHFR, P3H1, TMEM260, SLC35F2, RHCG, USP48, CAMTA1, SFRP5, ASAH2B, CYP26C1, ZNF347, MPPED1, SLIRP, KCNA5, EMILIN3, SLC2A10, BPIFB6, MAP3K9, GFUS, TEX35, NTHL1, CYP2B6, ELOVL1, CANT1, OR10T2, LRRN4, DNAH7, OCSTAMP, GJC2, OCM, CEP68, SMO, HGD, HDAC7, C8G, RIMKLA, COLGALT1, GNA14, SLC26A5, ANKDD1A, SLC35D2, NFE2L2, POU2F3, DZIP1, GDI2, ADAM28, GSTA1, WDR93, ZNF395, ALOX15, PCSK2, NRN1, LRRC43, RDH10, SLC17A2, RARA, ZC3H11B, CPNE6, PERP, AMDHD1, IL17F, ZNF106, DENND5A, FBXO17, AMPD1, ZNF676, CACNA1D, LYSMD3, NANOGNB, DERL1, URB1, HNF4A, PKP2, CHD4, DLX4, RTN2, CES3, POLR2G, FNDC8, RNF32, LMO7, MTF2, PKIA, POGLUT2, HECW1, SLC35F3, TMEM270, STOML1, OR10D3, PPM1D, RNF212B, CD86, DENND2C, RPLP0, NR1I3, ATP6V1E2, UCMA, DNAJC12, GIMAP6, ZNF534, OR4K14, CHRNA2, PNMA2, NECAB2, GREB1L, TAFA2, POMK, KHDRBS1, ZNF85, MS4A1, FAM184B, NUCLEOLIN, SLC28A1, LRP2, BLNK, MN1, ZNF101, TSTD2, FBXW8, JAKMIP2, ZNF808, RBMS2, OVCH2, MMP24OS, PFDN5, CHST11, CYBRD1, GPR180, ZBTB43, TBX1, CYP46A1, ADGRA2, DOCK7, NCOR2, GMFG, CHMP4C, PGA5, PIM1, MLPH, IBA57, SKOR1, PCDHGA1, SLC22A13, TFRC, ARHGEF12, ZNF14, FOSL2, CYB5R1, ZYG11A, SMDT1, RPL18A, SALL4, CCDC17, HTR4, DCC, ZNF83, LHX5, DMGDH, TIMM8B, CHDH, GPLD1, SYNCRIP, CLDN24, LDB1, RFX5, SCARA3, DSG3, UBL7, XPO1, GDF6, PHLDA2, GCG, SLC9D1, RIC8B, ANP32B, TPRN, ZNF160, RPA1, SLC20A2, DNAAF2, ZNF611, PPP1R16B, OSR2, SLC38A8, ZNF572, ABCC6, PTEN, MFAP4, GPR155, MLH1, MEX3B, PTGDR, SLC2A6, SLC30A3, CDK14, JMJD8, PPIB, SLIT3, AIP, ZNF382, DUSP14, CELF3, PCSK9, TSHR, CAMK2A, AKR7L, TRABD2A, LENG9, RTN4RL1, TUBGCP5, BRCA1, SFMBT2, ENTREP1, ZNF333, PRSS37, PPM1E, ST3GAL3, SNX31, REEP4, HNRNPD, ASAH2, EFNA3, GATD3, UBN1, RNASEH2B, BPIFB4, SYNC, VEZF1, ADIG, TAGLN3, OLFM2, PIWIL2, KANK3, PLEKHM1, SWI5, ENPP2, GDF3, TECTA, FAM240A, ADAMTS14, PRSS57, SULT4A1, IFI6, TECTB, FAM161A, SLC49A3, TWNK, SYNJ2, KIT, IGFBP7, PGM1, CCL24, OR2T2, SPATC1L, ITIH1, EBF3, MST1R, CMPK2, PRAG1, RXFP1, ZNF675, ZG16, ADGRE5, DNLZ, ZMPSTE24, SLC22A2, KCNK2, OR5H14, OPCML, FAM185A, PXT1, PDE1A, SPTLC2, TULP3, SAXO1, LPCAT4, ABI3, DAAM2, ZNF562, LECT2, SAXO5, MICOS10, SPIDR, MED11, SPMIP3, CYTH3, COL12A1, PAN3, KCNH8, ZNF492, CDKN1A, ABCA5, GNA15, CEBPA, IGFBP4, FOXN4, DEFB115, VLDLR, UTF1, EFNA2, CCR2, ISYNA1, SLC22A23, CELSR2, MX2, DBH, KLHDC9, SIM1, CECR2, FOXF1, ISL1, RFXANK, AKR7A3, NT5DC2, MSRA, CDC123, SPINK2, APLP2, EPHA6, CPEB2, GABRA2, LRRC8D, CYP1B1, CNIH3, MCHR1, CLDN4, IFRD1, TOX, TTC22, CTDSP2, E2F1, CDK6, GBE1, FPR3, NAP1L4, TDRP, C21orf58, CARHSP1, MYO16, MIER2, NPM1, LNP1, KCNK13, UNCX, TUBB6, SRRD, CYP4F22, FAM110B, ABCG1, SURF1, DUOX1, SLCO1C1, CLEC4G, ATP10A, GP5, PNLIPRP3, IL11RA, GLUL, AFP, CLCNKA, CD84, APOBEC3F, ATP6V0E2, RASSF2, OR2G6, MLLT1, ATG3, LTV1, MAGI3, MATN2, HOXD11, ISL2, RNF220, POP1, HBG1, HSH2D, ELF2, KCNAB2, ARHGAP27, CLTC, TNFSF10, BFSP2, PATL2, RUMY2, LENEP, HMGA1, NR2C2AP, RHBDD2, OOSP1, CASP12, RIPOR3, EDAR, C7orf25, CYP20A1, KBTBD13, LILRB1, PLIN1, SCGB3A2, ADAMTS15, OPN4, C1QTNF7, AREL1, PAIP2B, CERS5, ZCCHC9, CDC20, EFTUD2, SLBP, ZNF107, CHRNE, POGK, SLC27A4, MRS2, GLTPD2, PLA2G4C, CD96, ARRB1, HEY2, AHCYL2, CABYR, RGS20, FCHO1, C1QBP, PILRA, PALM, DYNC1I1, EIF5AL1, ZNF239, FLT3, PDE11A, S1PR4, FABP5, DYRK1A, SLC24A2, BMPR1A, SDHAF4, AP3M2, FUT9, ZFAND1, BNIPL, TMEM41A, ASIC5, MLYCD, STING1, RDM1, ARHGAP42, HNRNPF, SRD5A3, UBE2L3, PBX1, KLHL25, EPHA7, SLC17A4, THEM6, MROH6, NKX1-2, ANO1, CELA2B, SENP6, UNC5B, PLEKHA8, CYP2J2, LHX6, FSTL5, COPS6, WASF3, RPN2, NARS2, PEX1, SLC7A6, FAM193B, P2RY11, ALDOB, ADAMTS20, LZIC, HIVEP3, HLA-DMB, PALM2AKAP2, ZNF266, SAC3D1, RABIF, HNRNPC, GATA3, SH3BP5L, ZNF217, TRPC6, TNFRSF10A, CNBD1, SLC6A20, LMO2, TPRKB, PPCS, NSMAF, PREB, OR51L1, YTHDF2, EIF2B5, PPP1R3A, PTRH2, GRM3, LRCH1, DCAF17, CARD18, RPS19, ZBTB44, PCP4L1, LAMTOR2, SYTL2, ENOPH1, MTIF3, SLCO1A2, YY1, OR6B2, GAB4, NPEPL1, RXFP4, NANOS3, PLEKHO1, MYRIP, CD38, PHF12, ABHD11, SHC1, PAPPA, SH3RF3, PGAM1, ENG, MICAL2, LARP4B, MDFI, C1orf162, SLC48A1, GPX3, IP6K3, STAT1, TRIM72, TMEM181, MS4A3, GEMIN5, PCDH15, PNPLA6, TBKBP1, ZNF578, PLD4, BACH1, OSGIN1, ETV6, RPL3, SF3B3, NAPA, PLA2G12A, SLC1A3, NMUR1, MFHAS1, PTPN14, NHSL3, RAD21, DCLRE1C, TCAP, EGR4, MBOAT7, DCTD, LINGO2, CCNI, ZNF208, RTTN, ST8SIA2, ZNF530, RBP3, KCTD18, ZNF721, ABCB4, ANXA9, HELT, DGKI, ASCL5, LRFN2, TRAK1, AIF1L, SRGAP2, GFI1, TTC29, CNBP, ALDH1L1, SFTPA1, HES3, SRSF9, PKD1L3, MYH10, TLL1, UBE2I, SGK2, VIPR1, GBP5, ZNRF1, SH2D2A, RPS6KL1, NPR2, SLC51A, DBI, ANKRD7, GRM6, GFM2, BTBD19, SHKBP1, CABP5, TRAF5, DOLPP1, CSK, KLHL6, CASP2, APOH, CD33, SPATA6L, H1-6, FCMR, PKN1, SYPL1, KRT75, SIGLECL1, FGF19, ATF6B, MCCD1, CLIC5, CENPM, GCNT4, CARMIL3, PLXNC1, ERCC4, NEDD9, APOF, TSPAN12, CCNO, SPACA9, HAUS6, ZNF214, CHRD, KDR, TRERF1, CACNG5, THBS2, ST3GAL1, DPPA4, C1orf216, TERB1, LCAT, ACTR3C, UCK2, RNF5, DPYSL3, ZNF732, PHF23, NDST4, MAPKAPK2, DEFB123, RBBP8, ITGB7, PTCH2, RFPL4A, IDH3B, ERI2, HIC1, BOC, FBXO16, TSPOAP1, CDC37, CREM, GGCX, THNSL2, RBM14-RBM4, GATAD2B, HOMER3, SLC18A1, NANOS1, FLOT1, ZNF813, SHANK2, ZNF595, TNFSF11, PRR20G, PLD3, PRKAA2, LDLRAD1, ATP6V1C1, GABRB1, SHTN1, MYO1H, MED15, CYRIA, SLC16A12, CHN2, NEUROG2, ACOT12, SPRYD3, PPP1R26, NUMA1, NPPA, IFNGR1, JADE1, AQP3, ZBTB48, NAV1, TMT1A, BST2, STMN4, KLHDC2, SOCS3, GPAM, NOP10, ZNF618, EIF1AD, BAHCC1, SRP72, LUZP1, DLX3, RNF225, MRO, FDFT1, ASB15, COMTD1, H2AC1, MYPN, NSG1, PLPP4, CD320, IL32, NFE2L1, CHCHD5, FANCC, MAP4K4, FTL, TBC1D23, PRMT1, MAP3K12, SDC4, TMEM244, C1orf198, ABCB1, PUM1, SUSD6, RTP3, NSG2, WNT16, POLE3, STRA6, PEX11A, EIF4G1, HEATR4, NCMAP, TSPAN16, CDC14B, ZMYND12, POLG2, NUP50, COXFA4, SEMA3A, PRP4K, GALM, KRABD5, ADGRG5, OR9Q2, FOXA2, OBI1, ADCY5, EMILIN2, RABL3, PIWIL3, HECA, AP4S1, KIF2C, ADAR, IGSF3, COX7B2, USP36, SPX, PON1, ST3GAL2, CABCOCO1, GABRA4, IKBKB, TF, ICOSLG, HSD11B1, ZNF875, HSP90AB1, RPL14, OR4N2, KCNE2, TRUB2, PAWR, SLC12A6, GLT8D1, OR5B12, MTA2, SLC2A5, ALDH1A2, ZNF121, PDZD7, ANKRD44, TMEM108, SFTPA2, SZRD1, DGKZ, BAZ2A, OSBPL11, RALA, ERBB3, OR4Q2, GRM1, SBDS, MS4A6A, GPR85, SLC27A1, NASP, CPOX, PNRC1, ANKRD34C, GALP, DDX11, DLG4, ZNF98, RETNLB, MSANTD3, ARL14EPL, UNC13C, DGAT1, ATE1, OR10G3, LRIT3, ART1, CLSTN1, TJP2, HAND2, NLRP7, FRMD6, NRG2, ANKRD33, UBA7, PLVAP, SUSD4, MTX3, PCGF5, DEFB129, ASCL2, PNLIPRP2, SERGEF, FXYD2, HCAR1, SLAIN1, LGALS9, HSPA4L, ARC, LYPLAL1, OR7D4, ODAPH, GSTA3, BSND, EPB41L2, SLC27A6, TTC8, HERC6, GNAO1, PBX2, MARVELD3, KERA, C1RL, CTSB, NOS1AP, PRPF38B, PHC2, SYCE2, LTBP2, FBXL15, GFRA1, SPMAP2L, ADA, TNS4, GGT7, SNTG2, ADGRL3, PGLYRP2, RDH11, MS4A13, H3C8, DENND2A, LYRM1, SLC29A3, ZNF708, ACTR8, LRRC31, CLEC2D, SLC16A9, SERPINB1, PTH2R, DNAH8, CYB5R2, HOMEZ, PML, FSCN1, YLPM1, LMBRD1, AIRE, VTI1B, PGLYRP4, LILRA4, ATP13A4, FMNL3, FILIP1, MAJIN, GNPTAB, WFIKKN2, IL1RAP, SLC27A2, CD79A, STATH, PPFIBP2, CRAMP1, AAR2, PTPRE, MYOZ2, SHANK1, CD247, MRGPRE, VPREB3, ANP32A, FRAT1, L3MBTL1, CDK5R1, CD81, FNDC1, QRFPR, MCM7, SETDB1, VPS26C, TCAF2, HS3ST4, ZSCAN21, IFT81, CXXC4, INPP5F, TAF5L, ENTREP2, PPM1L, CSNK2A2IP, MS4A4A, TSNAXIP1, STARD3, CHD5, THPO, SSBP4, HMBS, ZFP82, TMEM11, NOTCH4, TJP3, ATL3, LAYN, DTHD1, GADD45GIP1, FN1, RAB35, PKD1L2, TLR3, C22orf31, SLC10A5, PPP2R2D, CDC5L, CD180, POFUT4, TRIM61, ARSK, PROS1, MICU1, RBM46, RETREG1, SLC51B, SFXN1, ELK3, SETD6, ANKRD2, COL6A3, ABCC2, SPATA22, TM2D2, HAS3, LCMT1, NT5DC1, SERPINB5, MAPKAP1, LRRC38, PABPC3, GLMN, SNX22, ERG, HEATR5A, TAAR8, WDR72, VPREB1, KRT71, ALDH1A1, SLC26A9, PXDNL, OLFM3, NEUROG3, WDR19, OR51E2, CDH16, CIITA, NAXE, PREX1, PPM1G, KRTAP4-9, ABAT, MYOM1, MSANTD4, C1orf167, CDH6, CABLES1, STN1, CAPN13, C5, CAND2, UCN3, NALF1, ZNF100, IL22RA1, FAM117A, NPC1L1, FBL, GOLGA7B, RAB3IP, BRD1, ZBTB7B, YDJC, RDH12, RNF14, OPN1SW, SYNGR1, APOL5, IL17RB, SSC5D, SCML4, NCOA7, NOL10, MSL2, ZDHHC24, LRFN5, FAM3D, MSH4, SLC35B2, HVCN1, PIK3C2G, MMP21, SRGN, HS3ST1, NELL1, SLC5A7, TTF1, FXYD6-FXYD2, SLCO6A1, RETSAT, ANKRD16, ZNF425, PANK2, MISP3, TPPP3, BOP1, PTPRF, TRH, PGF, XKR4, PRKG1, ARHGAP5, ZNF792, FUZ, DCDC2, SCRN3, TECRL, IGFALS, PAX1, HIP1, DPYS, SLC25A29, COX20, ASZ1, SEMA4C, ZNF28, PLEKHS1, CD82, H4C6, TRPM3, TMEM169, PLOD2, CELF1, SREK1IP1, PEX5L, B3GNT2, XYLT2, CCL2, TRIML1, SLC17A1, PYGO2, THRB, RNF144A, RUNX1T1, IFNW1, NCKAP1, TPST1, C7orf33, SLC37A2, CFAP69, SLC35A5, ANKUB1, KCNA2, CTNNA2, IL23A, ATP9A, CDH18, HTR7, GLS2, CCDC200, NSUN6, POLD3, FZD2, ATRN, APCDD1L, TMEM114, CCDC92, GORASP1, OAZ2, PIGH, IGLL1, NSMCE1, ALDH5A1, ID2, CAPSL, TRDN, HSPA12B, GCKR, HOPX, GGT5, CACNA2D4, R3HDML, TNFRSF1B, MOCS2, HCRTR2, PNPLA3, ASB10, IRF7, PEBP4, CXCR4, BEST1, CXCL2, ZNF766, GPR137B, RRP9, ANKRD31, TRIM16, WRNIP1, DNAJC5G, HACD1, CEBPD, BCO1, ISX, AGT, TPTE2, WDPCP, EFHD1, ADGRL4, PLEKHH1, CLEC2B, SRGAP2B, CTCFL, ATP1B3, PLAAT1, PMF1-BGLAP, GGA2, SEMA3D, CA8, ZNF736, ABCG5, VAMP5, PTPRU, PSCA, RGS8, PRRT1, PSORS1C1, DDX39A, CLYBL, R3HDM2, BMS1, ARHGEF2, ROPN1, TXN2, BTG2, TMEM223, SAR1A, KIF26A, CD34, RELT, HSPA12A, CTXND1
